Paper: PMC11139680 (part 2 of 5)
Source: Rummagene, which extracts columns of genes from supplementary tables. Genes are given as human symbols even where the study used another organism, and not in the table's order.

Column: bmb-57-5-232-supple3.xlsx-DEG_1W_up-Supplementary_file_1_A_list_of_differentially_expressed_genes_DEGs_and_enriched_GO_terms_in_1W_and_2W_cells_compared_to_control_cells
Genes (2417): AARD AASS ABAT ABCA1 ABCA10 ABCA12 ABCA13 ABCA2 ABCA3 ABCA4 ABCA5 ABCA6 ABCA8 ABCA9 ABCB5 ABCC2 ABCC3 ABCC5 ABCD2 ABCD4 ABCG1 ABHD4 ABI3BP ABLIM1 ABLIM3 ABTB1 ABTB3 ACACB ACAD11 ACADL ACBD4 ACCS ACER2 ACKR1 ACKR2 ACKR3 ACOT4 ACOX2 ACSF2 ACSL1 ACSM5 ACSS1 ACSS3 ACTA2 ACVR1C ACVR2A ACVR2B ACYP2 ADAM17 ADAM22 ADAM32 ADAM33 ADAM8 ADAMTS10 ADAMTS13 ADAMTS18 ADAMTS2 ADAMTS5 ADAMTS7 ADAMTSL3 ADAMTSL4 ADAP1 ADARB1 ADCY1 ADCY10 ADCY8 ADGRB1 ADGRD1 ADGRF4 ADGRF5 ADGRG2 ADGRL1 ADGRV1 ADH1A ADH1B ADHFE1 ADM2 ADPRHL1 ADPRM ADRA1B ADRA2A ADRA2C ADSS1 AEBP1 AFAP1L1 AFAP1L2 AFF2 AGAP1 AGBL2 AGT AGTR1 AHDC1 AHNAK2 AICDA AIFM3 AJM1 AJUBA AK8 AK9 AKNA AKR1C2 ALDH1A2 ALDH1L1 ALDH1L2 ALDH3B1 ALDH6A1 ALDH8A1 ALOX15B ALOX5AP ALOXE3 ALPK1 ALX1 AMIGO1 AMT AMY1A AMY1C AMY2A AMY2B AMZ1 ANAPC16 ANGPT1 ANGPTL1 ANGPTL5 ANK2 ANKAR ANKDD1B ANKFN1 ANKRA2 ANKRD1 ANKRD10 ANKRD13B ANKRD24 ANKRD28 ANKRD29 ANKRD37 ANKRD44 ANKRD46 ANKRD6 ANKZF1 ANO3 ANTXR2 AOC2 AOC3 AOX1 AP3B2 APBB2 APCDD1 APOB APOD APOE APOL1 APOL2 APOL3 APOL6 APOOL AQP1 AR ARAP2 AREG ARHGAP26 ARHGAP8 ARHGAP9 ARHGEF10 ARHGEF2 ARHGEF33 ARHGEF35 ARHGEF37 ARHGEF6 ARID3C ARK2C ARL4D ARMC12 ARMC8 ARMH1 ARRDC1 ARRDC2 ARRDC4 ARSA ARSD ARSL ARVCF ASAH1 ASAP3 ASB13 ASCL2 ASIC3 ASIC4 ASIP ASNS ASPA ASPG ASPN ASPRV1 ASS1 ATF5 ATOSA ATP10D ATP1A2 ATP1B1 ATP6V1B1 ATP8A1 ATXN3 AVIL AZGP1 AZI2 B3GALT1 B3GALT2 B3GNT5 BAIAP2 BBC3 BBLN BBS12 BCAS3 BCAT1 BCDIN3D BCHE BCL2 BCL2L11 BCL6 BCO2 BEAN1 BEND7 BEST1 BEX2 BEX4 BGN BKGD BLTP3A BMAL1 BMF BMP2 BNIP3L BNIPL BRI3 BRICD5 BRWD1 BTBD16 BTBD8 BTG1 BTG2 BTN3A3 C10orf143 C12orf57 C12orf60 C12orf76 C15orf61 C15orf62 C16orf46 C16orf89 C17orf107 C17orf113 C19orf12 C19orf18 C1QL1 C1QTNF3 C1QTNF5 C1QTNF7 C1R C1RL C1S C1orf115 C1orf162 C20orf204 C2orf66 C2orf92 C3 C3orf18 C3orf62 C5AR1 C5AR2 C5orf46 C6 C6orf163 C7 C9orf50 CACFD1 CACNA1G CACNA1H CACNB2 CACNB4 CACNG8 CADM3 CALCOCO1 CALCOCO2 CALCRL CALML6 CAMK1D CAPN3 CAPS CAPS2 CARF CARMIL3 CASKIN1 CASP1 CASP5 CASTOR1 CATSPER3 CATSPERE CATSPERG CBFA2T2 CBLN3 CBS CBX7 CCDC102B CCDC106 CCDC120 CCDC126 CCDC127 CCDC13 CCDC144A CCDC146 CCDC154 CCDC159 CCDC170 CCDC171 CCDC180 CCDC183 CCDC191 CCDC192 CCDC3 CCDC30 CCDC40 CCDC68 CCDC69 CCDC81 CCDC9B CCL28 CCN4 CCN5 CCNA1 CCNB1IP1 CCND2 CCNG1 CCNG2 CCPG1 CCSER2 CCT6B CD163 CD163L1 CD1D CD200 CD24 CD302 CD72 CD83 CD99L2 CDADC1 CDC14B CDC42EP3 CDC50B CDH13 CDH2 CDH20 CDH26 CDH5 CDK19 CDK3 CDKL1 CDKL3 CDKL4 CDKN1A CDKN1C CDKN2B CDO1 CDYL2 CEBPA CEBPG CECR2 CEL CELF6 CELSR1 CELSR3 CEP126 CEP162 CEP19 CEP70 CERS4 CERS6 CERT1 CFAP157 CFAP44 CFAP53 CFAP57 CFAP70 CFAP96 CFD CFH CFHR1 CFHR3 CFLAR CHAC1 CHADL CHD9NB CHI3L2 CHKA CHPF CHRM5 CHRNA9 CHRNB1 CHRNE CHST1 CHST2 CIDEC CILP CILP2 CIMAP1B CIMAP3 CLCA2 CLCN4 CLCN6 CLCN7 CLDN15 CLEC18A CLEC18B CLEC2B CLEC2D CLEC4A CLGN CLHC1 CLIC2 CLIC3 CLIP3 CLIP4 CLK4 CLMN CLSTN2 CLTCL1 CMKLR1 CMKLR2 CMTM1 CMTM3 CMTM4 CMTM8 CNKSR1 CNNM2 CNTD1 CNTNAP4 COA5 COL10A1 COL11A1 COL12A1 COL14A1 COL15A1 COL16A1 COL21A1 COL25A1 COL28A1 COL4A4 COL4A5 COL5A1 COL6A3 COL8A1 COL8A2 COLGALT2 COLQ COMP CORIN CORO6 COX19 COXFA4L2 CPAMD8 CPB1 CPE CPEB1 CPEB3 CPLANE2 CPM CPNE7 CPO CPQ CPT1B CRACD CRACDL CRBN CREBL2 CREBRF CREG1 CRIP3 CRISPLD2 CRLF1 CRMP1 CRTC1 CRYAB CRYM CSAD CSRNP3 CST3 CSTA CTDSPL CTF1 CTH CTIF CTNNA3 CTNNB1 CTSD CTSF CTSH CTSK CUBN CX3CL1 CYB5D2 CYB5R5 CYBRD1 CYGB CYP19A1 CYP27A1 CYP27C1 CYP2E1 CYP2R1 CYP2U1 CYP4B1 CYP4F22 CYP4V2 CYP7B1 CYRIA CYSRT1 CYSTM1 DAAM2 DAPK1 DBT DCAF17 DCHS2 DCN DCST2 DCT DCUN1D3 DDB2 DDIT3 DDIT4 DDX52 DEAF1 DEGS2 DENND6B DEPP1 DEPTOR DGCR6 DGKI DHCR24 DHFR2 DHRS12 DHRSX DHX58 DIPK2A DIRAS2 DKK1 DKK2 DLEC1 DLG2 DLX5 DMD DMGDH DMKN DMPK DMRTA1 DNAAF11 DNAAF9 DNAH1 DNAH12 DNAI4 DNAJB9 DNAJC12 DNAJC22 DNAJC6 DNAL4 DNASE1 DNASE2 DOCK11 DOCK3 DOCK6 DOK6 DORIP1 DPEP1 DPP7 DPT DPY19L2 DPY19L4 DPYSL2 DPYSL4 DRAM1 DRAM2 DRAXIN DRC12 DRC3 DRC8 DRICH1 DTNA DTNB DTX4 DUSP1 DUSP19 DUSP22 DYNC2H1 DYSF DZANK1 EBF4 ECHDC2 ECI1 ECM2 ECT2L EDA EDA2R EDNRB EFCAB12 EFCAB5 EFCAB6 EFCC1 EFHD1 EFNA3 EFNA4-EFNA3 EFR3A EGR2 EIF1B EIF4E3 EIF4EBP3 ELAPOR1 ELAPOR2 ELF1 ELL3 ELMO1 ELN ENDOV ENKUR ENO3 ENPP4 ENPP5 EPAS1 EPB41L5 EPHA3 EPHA4 EPHB2 EPHB6 EPHX1 EPM2A EPPK1 EPS15 EPS8 EPYC ERICH2 ERMAP ERN1 ERRFI1 ERV3-1 ERVMER34-1 ESAM ESR1 ETNK2 EVA1C EVC2 EVI2A EVI2B EXD3 EYA1 EYA2 EYA4 EZH1 F2RL3 F8 FAAH FAAH2 FABP3 FADS3 FAIM FAIM2 FAM107A FAM107B FAM110B FAM120B FAM124A FAM13A FAM161B FAM167A FAM180A FAM184B FAM221A FAM222B FAM227A FAM228B FAM229A FAM241A FAM43A FAM43B FAM53A FAM78A FAM78B FAT3 FAT4 FAXDC2 FBLL1 FBLN1 FBLN2 FBLN5 FBN2 FBXL2 FBXL22 FBXL7 FBXO10 FBXO16 FBXO2 FBXO25 FBXO32 FBXO39 FBXO42 FBXO44 FBXW10B FCGBP FCGRT FGD4 FGF10 FGF11 FGF12 FGF14 FGF17 FGF22 FGF9 FGFR1 FGFR2 FHAD1 FHDC1 FHIT FIBIN FITM1 FKBP5 FKBP9 FLACC1 FLCN FLRT1 FMO2 FMO3 FMO4 FMO5 FMOD FN1 FN3K FNBP1L FOXD2 FOXD4 FOXD4L1 FOXL2NB FOXN3 FOXO1 FOXO3 FOXO4 FOXP2 FPR1 FPR2 FPR3 FRAS1 FRAT1 FREM1 FREY1 FRK FRMD7 FRY FSCN2 FST FSTL3 FTCD FTCDNL1 FTH1 FTL FYN FYRD1 FZD3 FZD4 FZD8 G0S2 GAA GAB3 GABARAPL1 GABRB3 GABRR2 GADD45A GADD45G GALNT13 GALNT15 GALNT16 GALNT3 GAREM1 GARIN1A GARIN1B GARNL3 GAS6 GAS7 GASK1A GATA3 GCC1 GCH1 GCHFR GCLC GCNA GCNT1 GCNT4 GDF15 GDF7 GDPD1 GDPD3 GDPGP1 GEM GGT1 GGT5 GID4 GIMAP2 GJA5 GJB2 GKAP1 GLB1 GLCCI1 GLDN GLI1 GLI4 GLIPR1L2 GLP2R GLUL GNA13 GNAL GNG7 GNRH1 GOLGA6L10 GOLGA6L4 GOLGA6L9 GOLGA8A GOLGA8B GOLGA8K GOLGA8M GOLGA8N GOLGA8O GOLGA8R GOLGA8S GOLGA8T GP1BB GPAM GPC4 GPCPD1 GPD1L GPLD1 GPM6B GPNMB GPR137B GPR146 GPR153 GPR155 GPR158 GPR17 GPR35 GPR63 GPRC5C GPT2 GPX3 GRAMD2A GRAMD4 GRB10 GREB1 GREB1L GRIA1 GRID1 GRIK2 GRIN2C GRIN3B GRK4 GRM1 GRM5 GRN GSAP GSC GSDMB GSN GSTM1 GSTM2 GTF2A1L GTF2IRD2 GTF2IRD2B GTPBP2 GUCA1B GVQW3 GYPE H2AC15 H2AC6 H2BC15 H2BC18 H2BK1 H3C6 H4C12 H4C16 H4C8 HAGHL HAPLN3 HAPLN4 HBP1 HCFC1R1 HCN2 HCRTR2 HDAC9 HEATR4 HECTD2 HECW1 HECW2 HELZ HERPUD1 HES4 HES6 HES7 HEXA HEXD HEY1 HEYL HIF3A HIP1R HIPK3 HIPK4 HMGB3 HNMT HOMER2 HOOK2 HOXB9 HOXC11 HOXC13 HOXC4 HP HPGD HPS5 HS1BP3 HS6ST1 HSD11B1 HSD11B1L HSD17B14 HSD17B6 HSF2BP HSF4 HSPA4L HSPB1 HSPG2 HTR2A HTR2B HTR7 HTRA1 HTRA4 HYKK ICA1 ICOSLG ID1 IDH1 IDUA IFI44L IFIH1 IFIT2 IFIT3 IFITM10 IFNGR1 IFRD1 IGDCC4 IGF1 IGF2 IGF2R IGFBP2 IGFBP3 IGFBP7 IGFN1 IGIP IGSF3 IL16 IL17D IL18 IL18R1 IL18RAP IL20RB IL21R IL33R IL6ST IMPG2 INAFM2 INAVA INCA1 ING4 INHA INHBB INHBE INMT INPP5B INPP5D INS-IGF2 INSIG2 INSR INSYN1 INSYN2A INTU IP6K3 IQCN IQUB IRAK1 IRAK3 IRF7 IRS2 IRX1 ISCU ISL2 ITGA1 ITGA10 ITGA11 ITGA9 ITGB2 ITGB5 ITGBL1 ITIH3 ITIH4 ITIH5 ITPKB ITPKC ITPR1 ITPRIPL2 IZUMO4 JADE2 JAG1 JAG2 JAK2 JAKMIP3 JAM2 JCHAIN JDP2 JHY JMY JPH2 JPH3 KANK4 KANSL1L KANTR KATNAL2 KBTBD3 KCNA1 KCNB1 KCNC3 KCND3 KCNE3 KCNG1 KCNIP2 KCNIP3 KCNJ3 KCNJ6 KCNJ9 KCNK15 KCNMB3 KCNMB4 KCNT2 KCP KCTD16 KCTD18 KDM4B KDM7A KDR KDSR KHDRBS3 KIAA0040 KIAA0232 KIAA0408 KIAA1614 KIAA1671 KIF13B KIF27 KIFC2 KLF12 KLF13 KLF15 KLF2 KLF8 KLHDC1 KLHDC7B KLHDC9 KLHL24 KLHL26 KLHL3 KLHL35 KLHL4 KLK4 KLKB1 KLRD1 KNDC1 KRABD2 KRABD5 KRCC1 KRT4 KRT5 L3MBTL1 LAMA2 LAMA3 LAMB1 LAMP3 LAT LBH LCA5 LCNL1 LDAF1 LDB3 LDHD LDLRAD3 LDLRAD4 LEF1 LENG8 LEP LEPROT LGALS3BP LGALS4 LGI4 LIG4 LIMCH1 LIMS2 LINGO1 LINGO2 LIPC LIX1 LMBRD1 LMCD1 LMF1 LMO2 LMO3 LMOD1 LNX1 LNX2 LOC102723996 LOC102724428 LOC102724560 LOC128125814 LOC728743 LONRF2 LPAR2 LPAR6 LPIN3 LPL LRATD1 LRATD2 LRIG3 LRP1 LRP1B LRP2 LRP2BP LRP4 LRRC24 LRRC37A3 LRRC43 LRRC4C LRRC56 LRRC66 LRRC69 LRRC75B LRRD1 LRRK2 LRRN2 LSAMP LSMEM1 LSP1 LTB4R LTBP3 LTC4S LURAP1L LUZP2 LVRN LY75-CD302 LYG1 LYNX1 LYNX1-SLURP2 LYPD5 LYRM9 LYST LZTS3 MAB21L3 MACROD2 MADCAM1 MAF MAFB MAGI2 MAMDC2 MAML3 MAMLD1 MAN1C1 MAN2B1 MAN2B2 MANBA MAOA MAOB MAP1LC3A MAP2 MAP2K5 MAP2K6 MAP3K12 MAP3K2 MAP3K5 MAP4K3 MAP6 MAPK11 MAPK8IP2 MARCHF10 MARCHF2 MARCHF9 MARVELD3 MAST3 MAST4 MATN3 MBTD1 MCOLN3 MCTP1 MCTP2 MDFI MDGA1 MDM2 MECOM MED28 MEGF6 MEGF8 MEIS3 METRN METTL21C METTL25B MEX3B MFAP2 MFAP3L MFAP4 MFAP5 MFGE8 MFRP MGAT3 MGP MIA MIB2 MID1IP1 MIEF2 MIMS2 MIOX MISP3 MITF MKNK2 MKX MLLT3 MME MMP13 MMP15 MMP17 MMP23B MMP3 MMP7 MMP8 MOB3B MOCOS MORN4 MOV10L1 MPLKIP MPST MPZL1 MR1 MRO MROH6 MROH8 MSANTD1 MSH4 MSMO1 MSR1 MSRB3 MST1 MSTN MT1E MT1F MT1G MT1M MT1X MT2A MT3 MTERF2 MTHFD2 MTHFR MTSS1 MTURN MUSK MXD1 MXD4 MXI1 MYCBP2 MYCBPAP MYH1 MYH13 MYH15 MYH3 MYH7B MYH8 MYLIP MYLK MYLK4 MYO15A MYO15B MYO16 MYO1D MYO1F MYO3B MYOM1 MYOM3 MYOZ1 MYPOP MZF1 N4BP2 N4BP2L1 N4BP2L2 NAGLU NALCN NANOS1 NANOS3 NAPSA NATD1 NBPF11 NCOA7 NDRG2 NEB NEBL NECTIN4 NEFL NEIL1 NEK11 NEK5 NEURL2 NEXN NFIL3 NGFR NHLRC3 NHLRC4 NHSL2 NIBAN1 NIBAN3 NICN1 NID1 NINJ1 NINJ2 NIPAL2 NIPSNAP3B NKAIN2 NKD1 NME5 NOG NOP53 NOTCH3 NOVA2 NOX4 NOXA1 NPAS1 NPAS2 NPAS3 NPC1L1 NPFF NPIPA1 NPIPA5 NPIPA6 NPIPA7 NPIPA8 NPIPA9 NPIPB13 NPIPB2 NPIPB6 NPIPB7 NPIPB8 NPIPB9 NPL NPM2 NPNT NPR1 NPTXR NPY1R NR1H3 NR2F1 NR3C2 NR6A1 NRCAM NRL NRXN3 NT5M NTN5 NTNG2 NTRK2 NTRK3 NUAK1 NUDT14 NUDT17 NUDT4 NUPR1 NUTM2A NUTM2D NXPH3 NXPH4 OCA2 OCEL1 ODAD1 OGN OGT OLAH OLFM1 OLFM2 OLR1 OMD OMG OPHN1 OPLAH OPN3 OPRL1 OR2A1 OR2A7 OR7A5 OR7C1 OR7D2 ORAI3 OS9 OSBPL10 OSBPL5 OSER1 OTUD1 OVCH1 OVCH2 OVGP1 P2RX6 P2RX7 P2RY12 P4HA2 PABPC5 PACS2 PAG1 PALM PAN2 PANK1 PANX2 PAPLN PAPPA2 PARD3B PARD6A PARP6 PATJ PAX8 PBXIP1 PCDH1 PCDH19 PCDH7 PCDH9 PCDHA1 PCDHA10 PCDHA11 PCDHA12 PCDHA13 PCDHA2 PCDHA3 PCDHA4 PCDHA5 PCDHA6 PCDHA7 PCDHA8 PCDHA9 PCDHAC1 PCDHAC2 PCDHB10 PCDHB11 PCDHB12 PCDHB13 PCDHB14 PCDHB15 PCDHB16 PCDHB2 PCDHB3 PCDHB4 PCDHB5 PCDHB6 PCDHB7 PCDHB8 PCDHB9 PCK2 PCMTD1 PCMTD2 PCNX2 PCSK4 PCSK5 PCSK6 PCSK9 PDE11A PDE4A PDE4C PDE4DIP PDE6A PDE8B PDGFD PDGFRB PDK4 PDPN PDZD4 PDZRN4 PEAK1 PEAK3 PER1 PEX11A PF4 PFKFB2 PFKFB4 PGAP4 PGBD4 PGBD5 PGM5 PGPEP1 PHGDH PHKA1 PHLDA3 PHLDB3 PHOSPHO2 PID1 PIERCE2 PIGT PIGV PIGZ PIK3C2B PIK3IP1 PIK3R1 PILRA PIP5KL1 PITPNM3 PITX2 PIWIL4 PJVK PKD1 PKP2 PLA2G4C PLA2G6 PLA2R1 PLAAT3 PLAAT4 PLAAT5 PLAC8L1 PLAC9 PLAG1 PLB1 PLBD2 PLCB1 PLCB4 PLCD3 PLCE1 PLCL1 PLD3 PLEKHA1 PLEKHA2 PLEKHA6 PLEKHA7 PLEKHF1 PLEKHG1 PLEKHH2 PLGLB1 PLGLB2 PLIN1 PLIN4 PLPP1 PLSCR4 PLXDC2 PLXNA2 PLXNA4 PLXNB1 PLXNC1 PM20D1 PM20D2 PMEPA1 PMP22 PNMA2 PNMA8A PNMA8B PNPLA7 PNRC1 PODN PODNL1 POLI POLM POLN POPDC2 POU2AF3 POU3F1 POU3F3 POU5F1B POU6F1 PPARGC1A PPEF1 PPIC PPIL6 PPL PPM1E PPM1H PPM1L PPM1M PPP1CB PPP1R12B PPP1R13L PPP1R14A PPP1R1C PPP1R3B PPP1R3C PPP1R3F PPP1R3G PPP2R2C PPP2R5A PRAM1 PRCD PRDM11 PRDM16 PRDM6 PRELP PREX2 PRG4 PRH1 PRICKLE4 PRKAB2 PRKG1 PRKG2 PRKN PRL PRNP PRODH PROK1 PROM2 PROS1 PROSER2 PROX1 PRR15 PRRG1 PRRG4 PRSS23 PRSS27 PRUNE1 PRUNE2 PRX PSAP PSAT1 PSD PSORS1C1 PSPH PSPN PTCH2 PTCHD4 PTER PTGDS PTGER2 PTGER4 PTGFR PTGS1 PTH1R PTK2B PTPDC1 PTPRCAP PTPRG PTPRM PTPRO PTPRU PTX3 PURG PWWP2B PXDN PXK QRICH2 RAB11FIP1 RAB29 RAB31 RAB33A RAB39B RAB40A RAB4B RAB9B RABL2A RABL2B RAD52 RAG1 RAI2 RALGPS1 RAMP1 RANBP17 RANBP3L RAP1GAP RAPGEF5 RAPSN RARRES2 RASA4B RASD1 RASGEF1A RASGRF2 RASGRP2 RASL10B RASL11A RASL11B RASSF2 RASSF4 RBCK1 RBP1 RCBTB2 RCOR2 RCVRN RDH10 RDH5 REEP6 RENBP REPS2 RERG RESF1 RETREG1 RFTN2 RGCC RGL2 RGMA RGS11 RGS7 RHBDL1 RHOH RHOQ RHOU RHOV RIMOC1 RIMS3 RIMS4 RIPOR2 RIPOR3 RMDN2 RMND5A RNASE4 RNF103 RNF13 RNF130 RNF144B RNF146 RNF150 RNF157 RNF175 RNF187 RNF208 RNF217 RNF227 RNF32 RNF41 RNF44 RNPC3 ROR2 RORA ROS1 RPS19 RPS27 RPS6KA2 RRAGB RRAGC RRAGD RRAS RSPH3 RSPO1 RSPO3 RSRP1 RTL5 RTN2 RTN4RL2 RUFY3 RXFP1 RYBP SAA1 SAA2 SAA2-SAA4 SALL1 SALL4 SAMD9L SAMHD1 SAMTOR SAP30L SARS1 SAT1 SATB1 SAXO2 SAXO4 SC5D SCARA5 SCD SCD5 SCG2 SCGB2B2 SCN2A SCN3B SCN7A SCN9A SCNN1A SCNN1D SCPEP1 SCRG1 SCUBE2 SCX SDCBP2 SDK1 SEC14L2 SEC31B SEL1L SELENOP SEMA3E SEMA6A SEMA6D SEPHS2 SEPSECS SEPTIN11 SEPTIN3 SEPTIN4 SEPTIN5 SERAC1 SERINC1 SERINC2 SERPINA1 SERPINA3 SERPINA5 SERPINF1 SERPINF2 SERPING1 SESN1 SESN2 SESN3 SETBP1 SETDB2 SETMAR SEZ6L2 SFRP2 SFT2D2 SGCG SGK2 SH2B2 SH2D6 SH3BGR SH3BGRL SH3BGRL2 SH3D19 SH3PXD2A SH3PXD2B SH3RF3 SH3YL1 SHBG SHF SHISA2 SHISA4 SHISA9 SIAH1 SIAH2 SIK1 SIPA1L2 SIRT4 SKOR1 SLC13A3 SLC13A4 SLC13A5 SLC14A2 SLC15A2 SLC15A5 SLC16A12 SLC17A7 SLC19A2 SLC1A4 SLC1A5 SLC22A14 SLC22A15 SLC22A3 SLC22A5 SLC23A3 SLC25A18 SLC25A23 SLC25A27 SLC25A29 SLC25A34 SLC25A36 SLC25A37 SLC25A41 SLC26A1 SLC26A2 SLC26A6 SLC26A7 SLC27A3 SLC27A6 SLC29A3 SLC29A4 SLC2A12 SLC30A4 SLC35A1 SLC35E2B SLC37A1 SLC38A1 SLC38A4 SLC38A9 SLC3A2 SLC40A1 SLC44A1 SLC44A3 SLC46A3 SLC48A1 SLC4A11 SLC60A2 SLC66A3 SLC67A1 SLC6A16 SLC6A8 SLC6A9 SLC7A11 SLC7A2 SLC7A5 SLC7A7 SLC7A8 SLC8B1 SLC9A1 SLC9A9 SLC9B1 SLCO4C1 SLFN5 SLFNL1 SLITRK1 SLITRK4 SLPI SMARCD2 SMARCD3 SMC6 SMCO3 SMIM10L2B SMIM11 SMIM14 SMIM17 SMIM38 SMOC1 SMOC2 SMPDL3A SNCAIP SNN SNX32 SNX33 SORBS2 SORCS2 SORT1 SOWAHD SOX13 SOX4 SOX5 SOX8 SP9 SPACA9 SPARC SPARCL1 SPART SPATA17 SPATA18 SPATA25 SPATA6 SPATA6L SPATA7 SPATA9 SPDYA SPEF2 SPIN3 SPINT2 SPMIP1 SPMIP4 SPOCK2 SPON1 SPON2 SPRY1 SPRY3 SPSB3 SPTA1 SPX SQSTM1 SREBF1 SRPX SRPX2 SRRM3 SSBP2 SSC5D SSH2 SSH3 SSPN ST3GAL5 ST6GAL1 ST6GALNAC3 ST6GALNAC5 ST8SIA4 ST8SIA5 STARD9 STAT2 STAT5A STC2 STIM1 STK32A STK32C STK38 STKLD1 STMN2 STON1 STON1-GTF2A1L STON2 STUM STX3 STX7 SUGCT SULF2 SULT1A3 SULT1A4 SULT1B1 SUSD2 SVEP1 SWT1 SYBU SYCP3 SYDE2 SYNDIG1 SYNE1 SYNE3 SYNE4 SYNGR1 SYNPO2 SYPL2 SYT12 SYT15 SYT15B SYT17 SYT3 SYT7 SYT8 SYTL1 TACR2 TACSTD2 TAFA2 TAL1 TAMALIN TAPBPL TAS2R3 TAS2R4 TAS2R5 TBC1D16 TBC1D30 TBC1D3D TBC1D3E TBC1D3K TBC1D3L TBC1D8 TBKBP1 TBX15 TBX19 TBX6 TCAF2 TCAP TCEA1 TCEA2 TCEAL1 TCEAL4 TCEANC TCF7L2 TCN2 TCP10L TCP11L2 TCTN1 TDRD6 TDRP TENM1 TENM4 TESK2 TET3 TF TFAP2E TFDP2 TG TGFBR2 TGM1 TGM5 THAP8 THBS3 THNSL1 THNSL2 THRB THTPA TIGD7 TIMP2 TIMP4 TIPE3 TK2 TLCD4 TLE2 TLL2 TLR1 TLR3 TLR4 TLR9 TM6SF1 TM6SF2 TM7SF2 TMC2 TMEM102 TMEM116 TMEM117 TMEM119 TMEM132B TMEM132E TMEM140 TMEM144 TMEM150A TMEM150C TMEM164 TMEM169 TMEM170B TMEM176B TMEM178A TMEM190 TMEM192 TMEM225B TMEM229B TMEM232 TMEM236 TMEM253 TMEM255B TMEM267 TMEM268 TMEM37 TMEM38A TMEM42 TMEM47 TMEM59L TMEM63C TMEM79 TMEM81 TMEM86A TMEM8B TMEM91 TMOD4 TMT1A TMTC1 TNFRSF14 TNFSF13B TNFSF4 TNNC2 TNNI3K TNNT3 TNRC6C TNS2 TNS3 TOGARAM2 TP53INP1 TPD52L1 TPH1 TPP1 TPRG1 TPRG1L TPT1 TRABD2B TRAF1 TRANK1 TRAPPC6A TRIB3 TRIL TRIM29 TRIM38 TRIM56 TRIM66 TRIM71 TRIM73 TRIM74 TRMT9B TRNP1 TRPC6 TRPV1 TSC22D1 TSC22D3 TSGA10 TSLP TSNARE1 TSNAXIP1 TSPAN1 TSPAN10 TSPAN11 TSPAN12 TSPAN15 TSPAN18 TSSK3 TSSK6 TTC14 TTC17 TTC21A TTC39B TTLL1 TTLL11 TTLL13 TTLL3 TTLL9 TTPAL TUBA8 TUBE1 TXNIP TYMP UAP1L1 UBAP1L UBN2 UBQLNL UBXN2B UCN UCP3 ULBP1 ULK1 UNC13D UNC5B UNC5CL USP44 USP49 USP50 USP53 UST UTS2B VEGFB VGLL4 VIT VLDLR VMAC VMO1 VN1R1 VPS13A VPS13C VPS37D VSTM2L VTN VXN WARS1 WASF3 WBP1L WBP2NL WDR19 WDR81 WDR93 WDR97 WDSUB1 WFIKKN1 WHRN WNT11 WSCD2 WTIP WWOX XAF1 XCL2 XG XPNPEP2 XPOT YIPF4 YJEFN3 YPEL1 YPEL2 YPEL3 YPEL4 YPEL5 ZBED3 ZBED8 ZBTB16 ZBTB20 ZBTB25 ZBTB26 ZBTB3 ZBTB34 ZBTB37 ZBTB44 ZBTB46 ZBTB48 ZC3H12B ZC3H12C ZC3H6 ZC3HAV1L ZCCHC18 ZCCHC24 ZCWPW1 ZCWPW2 ZDBF2 ZDHHC1 ZDHHC11 ZFHX2 ZFP14 ZFP2 ZFP28 ZFP3 ZFP36L2 ZFP41 ZFP62 ZFP90 ZFP92 ZFTRAF1 ZFYVE1 ZFYVE28 ZGLP1 ZHX2 ZIC1 ZIC4 ZKSCAN1 ZMAT1 ZMAT3 ZMYM2 ZMYND12 ZNF10 ZNF132 ZNF135 ZNF136 ZNF154 ZNF177 ZNF181 ZNF19 ZNF208 ZNF214 ZNF219 ZNF221 ZNF224 ZNF233 ZNF234 ZNF235 ZNF248 ZNF25 ZNF251 ZNF253 ZNF260 ZNF277 ZNF284 ZNF285 ZNF302 ZNF319 ZNF32 ZNF320 ZNF322 ZNF333 ZNF334 ZNF337 ZNF345 ZNF354A ZNF358 ZNF37A ZNF382 ZNF383 ZNF385B ZNF391 ZNF395 ZNF396 ZNF397 ZNF404 ZNF415 ZNF418 ZNF419 ZNF420 ZNF425 ZNF429 ZNF438 ZNF439 ZNF449 ZNF454 ZNF460 ZNF470 ZNF471 ZNF490 ZNF491 ZNF493 ZNF497 ZNF501 ZNF514 ZNF517 ZNF521 ZNF524 ZNF528 ZNF540 ZNF543 ZNF546 ZNF554 ZNF555 ZNF559-ZNF177 ZNF564 ZNF566 ZNF570 ZNF571 ZNF573 ZNF575 ZNF577 ZNF578 ZNF582 ZNF583 ZNF585A ZNF585B ZNF589 ZNF594 ZNF605 ZNF606 ZNF607 ZNF608 ZNF610 ZNF626 ZNF641 ZNF658 ZNF665 ZNF667 ZNF674 ZNF677 ZNF688 ZNF69 ZNF691 ZNF704 ZNF709 ZNF711 ZNF713 ZNF717 ZNF737 ZNF763 ZNF770 ZNF773 ZNF774 ZNF775 ZNF780B ZNF783 ZNF785 ZNF790 ZNF793 ZNF808 ZNF81 ZNF83 ZNF835 ZNF836 ZNF84 ZNF843 ZNF844 ZNF846 ZNF852 ZNF853 ZNF862 ZNF879 ZNF891 ZNF892 ZNF91 ZSCAN18 ZSWIM3
